Paper: PMC6199332
Source: Rummagene, which extracts columns of genes from supplementary tables. Genes are given as human symbols even where the study used another organism, and not in the table's order.

Column: 41467_2018_Article_6694.nxml--Disorder
Caption: pathogenic STRs could be accurately imputed, we examined results of our imputation pipeline at 1**2**  Imputation performance at known pathogenic repeatsSCA7HDSCA12SCA1SCA17SCA2DRPLASCA8SCA3HDLDM1SCA6
Genes (11): ATN1 ATXN1 ATXN3 ATXN7 CACNA1A DMPK HSD11B1 HTT PPP2R2B TBP TWNK
